Source: Rummagene, which extracts columns of genes from supplementary tables. Genes are given as human symbols even where the study used another organism, and not in the table's order.

Genes (139): NRGN, EPSTI1, HLA-DRB4, RPS27A, TSC22D3, HLA-DRA, DIP2A, HBA2, MNDA, EGR1, RPL8, LGALS1, SGK1, TMSB10, RPL24, RPL41, PER1, RPL21, RPS2, BTN3A1, RPS17, SAT1, RPL17, SIRAL2, CXCR4, PTPRC, RPS13, RPS25, FTL, IFI6, PARP8, RPLP2, HLA-DRB1, RPL13A, SRRM2, TXNIP, RPL7, CD52, CCL5, TRIM22, RPS18, VAMP8, IFI44L, RPS3A, VIM, S100A6, CLEC12A, RPL39, HBA1, PLSCR1, SCO2, FCER1G, RPL27, RPS11, TMSB4X, SIGLEC1, NR4A2, GNLY, RPS6, CD74, LYZ, NACA, MX1, B2M, SF3B1, S100A4, RPS4X, PFDN5, S100A10, HLA-C, PFKFB3, HLA-DQA1, RPL31, LY6E, IFI44, RPL9, HLA-E, G0S2, RPS24, RPS8, HBB, CPT1B, UTS2, GZMH, MT2A, HLA-A, HIF1A, ISG15, LOC102724971, RPL29, MCL1, EEF1B2, RPS12, AIF1, RPS10, EEF1G, MX2, RPL3, EEF1A1, RPL26, GPX1, TNFAIP3, MYL6, TOMM7, IFITM3, S100A9, CD36, DUSP2, MYL12A, LITAF, KLRC4, TPT1, DDX17, MAP3K7CL, NAMPT, ZAP70, CSTA, RPL5, MS4A1, OAS3, PTGDS, APOBEC3A_B, FCGR3B, LSP1, RPL6, TYMP, ACTG1, LENG8, H3-3B, ACTB, RPL30, PLAUR, RPL11, CXCL10, ZFP36L2, PF4, CCNL1, PPBP, PARP14
Column: Table2.xlsx-Sheet1-Table_S2_Differentially_expressed_genes_between_RAI_and_nonRAI_subgroups

Genes (184): GIMAP7, CD27, GPX4, MT-ND5, MOB1A, TXNIP, PLCG2, NDUFAB1, CHMP4A, H3-3B, NDUFB3, ARGLU1, DAD1, ARPC2, PABPC1, SRP9, NCOR2, LCK, CALM2, ELF1, AMD1, SNRNP70, GIMAP1, GRK6, IER2, DNAJB1, BCAP31, CHD2, MT-CO2, NDUFV2, TSPO, CD6, H1-10, HNRNPF, KRT10, CLIC1, PSMB8, YWHAZ, RPS26, MT-ND4L, CD81, DUT, NOSIP, ITGB2, ACTG1, CD247, MT-CO1, S100A11, LEPROTL1, MYL12A, CD8B, VPS28, C6orf62, CYTIP, PPP1R15A, FUS, ATP6V0E1, MSN, CD69, CD2, MT-ND2, GPBP1, GABARAPL2, UBC, MT-ATP6, TOB1, ANXA11, JUND, NDUFS6, MRPL41, TRAF3IP3, JUN, PPP1CB, DUSP1, CXCR4, PIK3R1, TRADD, OSTF1, GADD45B, PSMB6, BRK1, NDUFB10, PNRC1, DSTN, RNMT, MT-ND3, SRSF5, ABRACL, C12orf57, FOS, ZFP36, RBM39, TLE4, SEC61B, CDC42SE1, ABHD17A, VIM, MT-ND4, GIMAP4, TUBA1A, SPCS2, HSPE1, IFITM1, MAL, MT-CYB, HMGB2, PRMT2, UBB, UPK3BL1, STK17B, LDHB, HNRNPH1, SRSF3, FAM89B, SRSF7, CD47, NFKBIA, SLC38A2, TNFAIP3, TSC22D3, C1orf56, CITED2, TUBB4B, CLK1, ARRDC3, ACTR3, TRA2A, RSRP1, KLF2, S1PR4, CCDC107, CCNL1, PFN1, GPSM3, RPS18, TNFAIP8, DDX3X, LSM6, PCBP1, OAZ1, MRPS34, FOXP1, LAT, LTB, HNRNPC, BRD2, SNRPG, GIMAP5, SMDT1, CNN2, TRA2B, SS18L2, S100A4, JUNB, MT-ATP8, SMCHD1, UBALD2, RBX1, IRF1, PRDX2, HMGN2, ACTB, TECR, PPP1CA, CORO1A, WTAP, YPEL3, PSMD8, VAMP8, CRIP1, AQP3, PRELID1, EMP3, LRRFIP1, PSMA7, ZFP36L2, PRDX1, PSMB10, GNG5, CAST, GYPC, TMBIM4, MDM4, PKM
Column: Table4.xlsx-Table_S3-Table_S4_Variable_genes_of_CD4_T_cells_between_RAI_subgroup_and_nonRAI_subgroup

Paper: PMC12571833
